Source: Rummagene, which extracts columns of genes from supplementary tables. Genes are given as human symbols even where the study used another organism, and not in the table's order.

Genes (8): SIRT1, TWIST1, PTEN, ULK2, HMGB1, SELE, VEGFA, SOX7
Column: fnmol-13-613976.nxml--Target_protein
Caption: associated with angiogenesis after ischemic stroke through affecting the transcription and translation (Figure 1, **Table 1**)  The roles of lncRNAs on angiogenesis in ischemic strokeVEGF-AE-selectinBimULK2SIRT1VEGFAPTENHIF-1αHIF-1α, VEGFAMCP1, IL-6, VEGFAVEGFBCL-2MCP1, IL-6, HMGB1SOX7TWIST1VEGFA, SIRT1HMGB1

Paper: PMC7890233
